Source: Rummagene, which extracts columns of genes from supplementary tables. Genes are given as human symbols even where the study used another organism, and not in the table's order.

Genes (5): AFMID, CFB, CFD, CFTR, LTF
Column: mbrc-12-17.nxml--Unnamed_1
Caption: through AlleleID and online primer design software such as Primer 3 and Primer-BLAST (see **Table 1**)  Primer sequences used in qRT-PCR assayKLF4WNT1CTNNB1P53BAXBCL2PCNAGAPDH

Paper: PMC10186857
